Paper: PMC12721125 (part 114 of 164)
Source: Rummagene, which extracts columns of genes from supplementary tables. Genes are given as human symbols even where the study used another organism, and not in the table's order.

Column: peerj-13-20467-s006.xlsx-c5_go_v2023_2_Hs_symbols-Unnamed_477
Genes (361): PFKL, SQOR, LGALS3, HTR2B, HTRA2, KCNK12, SCARF1, KLHL22, PHB2, MAP3K4, TIRAP, ESPL1, TRIM65, PTGS2, GLI3, NCR1, TIMP1, STUB1, NR1H3, GOLGA2, TMSB4X, TMEM14B, TRIM46, KCNH2, SMARCAD1, FERMT1, SERPINB6, PCDHGA4, RPGR, CYP3A5, EDNRA, SELENOS, WDTC1, MTBP, HNRNPD, SIK1, VPS4A, VIL1, MYOF, LCK, GRM5, GABRA1, RAB36, SIRT4, SERPINB11, TIAM1, MAGEA3, MTCH1, KIR2DL4, HTR3E, THBS1, YWHAZ, PIWIL1, GSK3A, TMEM74, SOD1, NLRP7, WNT10B, FBH1, SIRT2, IGF1, SGSM1, SPSB2, MYOM2, MAS1, RPS7, VGLL2, RAPGEF2, PRKAA1, MMD, TIPIN, GIT2, IL12A, HARS2, RCHY1, OSBPL7, SPHK1, NAPB, TRIM27, TJP3, PMCH, MT-CO2, KRT37, TWF2, RIPK1, TRIM62, SLC4A7, ERCC6L2, MFHAS1, INSIG1, VPS18, GET4, FBXW7, WIPI1, SPAST, RLIM, HES1, MAP10, IFIT1, FUT7, RNF112, EIF3CL, TAFA1, PIP4K2B, OTUB1, NPPA, PLCB4, ITGA3, TUT1, FAF1, GRIK5, DNAH10, EPHB4, S1PR1, IFNG, NR4A1, TPCN1, TOB2, TMEM59L, INPP5A, SNAPC4, ETFBKMT, IL6, ODF2, IFT172, FLNA, SYT17, LRRK2, OR2T11, DNAJC3, SDR16C5, HSPA8, RMND5A, EPHA3, ETV1, PAF1, SKP2, GDF3, PTH1R, FOXC1, WBP11, PKD1, YES1, HDAC3, ERN1, MCM10, THEM5, OBSL1, IL36R, KCNJ3, TST, NCF1, MRPL42, LRTM2, UGCG, FER1L5, RXRG, EFNB3, ZC3H8, DRD5, NCAN, GLRA2, GREM1, GMNN, RNASE7, PTCD2, MT-ATP6, PLXNA2, IL2, MVD, PTPRN, SCN11A, LBP, GLRA1, RELN, GRAMD2B, SRF, NPPC, XCL2, NMNAT1, FZD4, HMOX1, XRCC1, XRCC6, MYLIP, LY6D, ETF1, SENP5, TRPV4, TRIM3, MICALL2, KDM1A, OR9G1, TIMM22, RYK, HOXC10, PHF7, FXR2, KAT7, HOXB8, TEAD2, KMO, PLN, H3-5, PIGR, LAMB2, TBC1D8B, NEO1, OR10A4, GAS6, KATNB1, EIF4E2, METAP2, PRTN3, PPP1R35, IL1B, PLPPR4, ITGB1, PLD2, SKIC2, TSPO, ZNF764, MRPL27, FBXL15, DYNLT2B, PRPS1, OSBPL1A, SYT4, PTPN1, RNF220, PRAMEF6, NCOR2, VTI1B, KRTAP9-6, PCF11, OR6A2, PRKRA, SERBP1, KYNU, TMEM163, KIF16B, SFRP1, FGG, DNMT3A, MDM2, TRAF5, HLA-F, ID2, L3MBTL2, MLPH, RSAD2, ELOVL2, SLC12A5, GPR183, NDUFAF3, GLRA3, HTR2C, EGR3, NBN, GPER1, SPAG16, NKX2-3, SCNN1A, PLEKHM1, EPHA4, SRD5A2, PLA2G6, VAPA, KIRREL3, RAD54L2, TSG101, SLC1A3, ERRFI1, GXYLT2, JAGN1, SMAD3, NCKAP1L, RPS3, KMT2E, MYBL2, PDGFRB, SLC1A7, EPB41, OPHN1, RNF4, PGAM1, MICAL2, SLC41A3, LEP, OR2S2, SLC31A2, RAB17, USP8, MSL1, MAP9, TCIRG1, PTK2, SDC1, MORC3, DDX52, GIGYF2, MOV10L1, TALDO1, UBQLN1, RYR1, IRF6, PFAS, SNAI1, NTN1, ZBTB1, DPF1, SLC29A1, RBM24, RPS6, GAB1, MLLT3, PEAK1, NODAL, MYPOP, FZR1, NOD2, SPIDR, JUN, IL18R1, SLC39A3, PAG1, PTPRO, KIF1B, TRMT10A, TIAM2, SEMA3F, LIN7C, VAMP7, MME, NR2F2, FAM3D, MAMLD1, RREB1, IQGAP2, LZTS3, NAA50, ODAD4, GATA1, LIMA1, MAPK14, PPP2R5A, IFNA1, ERMP1, HSPA2, FAM241A, NHERF1, HGF, MET, INSIG2, TSPAN32, MYRF, STX1A, RASSF5, MCEMP1, PIK3CA, TENT5B

Column: peerj-13-20467-s006.xlsx-c5_go_v2023_2_Hs_symbols-Unnamed_478
Genes (364): KCNK13, MGMT, IFNA10, KIR2DS2, RPGRIP1, HNRNPR, MRPL28, RAB27A, MME, GPNMB, IRAK1, SLFN11, IFNA1, ZBTB16, TLN1, RELA, LAMC3, GLRA2, FAM53A, HNF1B, DPF2, OSTN, TIPARP, NRG3, SDR9C7, OPN3, STX1B, TXNL4A, MYOZ1, MMD2, TNK2, TMSB4Y, KCNJ4, IFT20, TNFAIP1, LZTS1, SYT2, LAMP3, RBM3, OGDH, WDR12, PSEN1, SFN, OR9G4, KRT38, YTHDF2, SLC25A46, KPNA1, NONO, MECP2, GABRA2, PIP4K2C, JUNB, SIRT6, SDC4, GAPDH, VILL, EIF3D, SAFB, FBXL15, TSSK1B, SLC39A4, UBAP2L, PGD, DNASE1, FERMT2, TMEM8B, HEY2, GRM6, SUMO1, KEL, FBXO32, MYOM1, RTKN, INPP5K, TAFA2, KMT2D, PDLIM1, OTUB2, PCDHGA5, SLC35G1, SOD2, LLGL1, ZEB1, HLA-G, EPHA5, SEMA3G, GC, GKN1, VAMP2, KRTAP9-7, REM1, GFAP, RALBP1, NDUFAF4, VPS4B, RYR2, ERCC8, NDN, WNT16, NKX2-4, LCK, MROH2B, GINS1, TMT1A, ITGA4, SFRP2, SRR, SYT5, ESRRA, FAM3C, OR6B1, LGALS9, TRPV4, ERO1B, GRIK2, TEFM, EXO1, PIP, TSPYL2, TIMM23, TLR2, WDFY3, ZC4H2, PROCR, TOLLIP, PTK7, SNAI2, SOX10, TBC1D9, GBA1, PGAP1, FUT9, MACF1, IL38, DOCK1, PTPRO, MYSM1, DNAH11, SOS1, SIK2, PKD2, RMND5B, XDH, TMEM165, KIT, GADD45A, L3MBTL3, PARP3, RAPGEF6, ESR1, WFDC1, FAF2, TSPAN32, JHY, MUL1, ELOVL3, SERPINB8, MCM2, EGR2, MORC4, KATNBL1, CYP3A7, MAVS, RIPK2, MID1, IRF7, NCR3, KAT8, OOEP, VPS4A, PRAMEF7, NLRP3, WBP2, GDF5, PIK3CG, OR2T1, DDX53, N4BP1, SKIC3, NCAPH2, TMEM161A, KIRREL3, RNASE8, RPTOR, LIPA, TTC5, SRI, SLC12A6, NOCT, PLXNA3, NCSTN, FZD5, RNF223, VAMP8, NR1H4, PLCD1, SPAG17, PEG10, INSR, ELANE, LTF, ID3, PUF60, SMARCB1, METTL18, SMOC2, IL20RB, MSL2, TRIM28, IL12B, MYRF, KCNH3, NCKAP1L, OSBPL9, ETV5, SLC30A5, TENT5C, MGAT3, WIPI2, SCN1A, MAPRE1, GRB7, ZNHIT3, EPHB6, VAPA, UBQLN2, TIGAR, HTRA2, SPTBN2, EPB41L1, PHPT1, RNF168, HSPB1, NCF1, LY6E, SPP1, FOXC2, PLEK, MT-ATP8, SENP6, SCNN1B, RNF125, IGF1R, PFKM, MTCH2, PPP2R1A, PIWIL2, SERPINB12, DUSP29, TMEM79, SERP1, EIF5A, FZD1, RTN4, DYNLT3, GNA12, NFATC1, YWHAG, WDR24, NR4A1, NOS1, HOXC11, OSBPL2, H3-7, FRZB, TSC1, TPCN2, TRAFD1, RC3H1, FHDC1, TEAD3, PJA2, S100A12, PTPN11, MINAR1, GRN, MAP3K4, PLK1, HDAC4, MAGEA6, HDAC7, ODF2L, RRM2B, MMP1, LIMCH1, MRPL43, ERN2, TF, SALL1, ZBP1, HOXC8, PTPRS, SPSB4, PPP4R2, PRKAA2, IL2, PRPS1L1, JPH1, OR2T12, SGSM2, TRIM31, MVK, HYAL1, PAGR1, SCIMP, NCOR1, GPC3, SLC20A1, INSIG2, NPSR1, PTPN1, MYC, NMNAT2, PLA2R1, HIF1A, IFT25, STX1A, TRAF6, ETFDH, MAP3K5, MAPK3, IL18RAP, GRIN1, TWSG1, IL6R, RPA1, MT-CO3, WNT3A, EEF2K, PEAK3, TKFC, GPR37L1, TRIO, PPFIA1, HTT, SRC, LY6K, MLLT6, SNAPC5, NPRL2, SLC44A1, TIMP1, FEN1, SLC29A2, NOX1, FMN2, PMCH, GLRA3, EPHA7, LEP, GLRB, PIBF1, MAP1S, SPATA17, FERMT1, KRT75, SLC6A3, NACC2, GLP1R, NTNG1, EPHB2, RAB39A, GSK3B

Column: peerj-13-20467-s006.xlsx-c5_go_v2023_2_Hs_symbols-Unnamed_479
Genes (366): S1PR1, MEF2A, TMEM175, MFGE8, MAGEF1, TRIO, HEYL, NMNAT3, PLCG2, EPHA8, TEAD4, TNK2, RBM4, OR9G9, SLC25A4, PLCD3, WDR18, IRAK4, PKD1L3, EPN1, H3C1, ESD, TREM2, PLSCR1, PGLS, KRTAP9-8, TSC1, GLTP, NR4A3, XIAP, PIK3R1, NAE1, IFT88, SEMA4A, NDFIP1, SPC24, LYZL4, FNDC3A, SERPINB9, PIWIL4, WDSUB1, SPHK1, TRPA1, PIWIL1, GSPT1, FOXE3, RUFY3, RNF139, KCNH4, PRAMEF8, CYP46A1, TBC1D9B, TNF, EZH1, MAP2K1, EPB41L2, PFKP, FBXW11, NANOG, L3MBTL1, GINS3, RNF10, WNT5A, HVCN1, IGF2, GDF6, CIMAP3, PPP2R3C, LLGL2, YTHDF3, ZDHHC12, SMARCC1, TSSK2, MICAL1, TLR1, TMEM201, IL20, MYBBP1A, DNASE1L3, SUPT16H, SRSF10, OPN1LW, PTPN18, ID1, TLE5, INSR, PSMD10, PTN, PPP4R3B, VAPB, MCM3, LIMD2, UBQLN3, EIF3E, PAXIP1, SLC9A6, SASH1, SDCBP, PAGR1, FAM8A1, ESPL1, PRKAB1, RC3H2, TXNL4B, OLIG2, SPAG4, LGALS1, MYOZ2, SLC39A5, IL1R1, WAPL, STX2, PRR7, STX4, PKD1, MRPL46, SRY, MT-CYB, ID4, NOS2, ZFP36, TLR4, JPH2, SCN1B, SLC20A2, LGR4, PGAP2, KCNJ5, MRPL3, PRPS2, SLC44A2, FST, GRINA, RAB41, OSBPL3, NRXN1, SIK3, FER, NOX3, OTX2, SKIC8, SOX4, STMP1, VPS4B, DYNLT4, DDX54, KPNA2, SEC14L2, PARD3, TSPAN6, NRARP, TRAIP, WBP2NL, IFNA10, TMOD3, KIT, RUVBL1, MMP10, ERLEC1, TRPV4, EPO, MMP9, GABRA3, SLC39A10, TJP2, NFIA, MSH2, KCNK15, RPA2, ETFRF1, MACF1, SLC12A7, EMB, INS, SLC7A11, DPF3, HOPX, EHD1, KRT39, GAPVD1, KLF4, CIMAP1A, GPER1, RGS2, ITGA5, SRCIN1, TNC, ZCCHC3, NKX2-5, OR2T10, EVC, IRF8, INTU, OR6B2, LARGE1, TUFM, MID1IP1, HTR2A, LCN2, PKIA, TFR2, NOD1, WNT4, IL1A, RAB3IP, LMO3, SERPINA12, TMEM204, WFDC10A, THAP11, RNF2, PMFBP1, JUND, IFNA13, SOS2, KHDC3L, METTL21A, HFE, NR0B1, KL, PPFIA2, TSLP, ULK1, HDC, ELOVL4, SALL4, GSK3A, TYK2, NDUFAF5, RFFL, KPNA7, MSL3, PTPRS, PKP1, SMARCA2, RNF225, LY96, ZBTB7B, TIMM23B, SFRP2, GCG, NTNG2, TOGARAM1, SYT6, HUWE1, MBL2, MOV10, MYRFL, ELANE, PTPN12, KDM2B, FAM91A1, OXSM, SYT3, DYNC1H1, OR2T2, MOB4, SOD2, ETAA1, PUM2, MICALL2, FAM53B, RNASE9, GRSF1, LAPTM5, L3MBTL4, SERPINB13, HNRNPU, KATNIP, EPHB2, ZFP36L1, RAPSN, FERMT3, POMK, DNAH12, IL23A, PFKFB1, SRARP, H6PD, IL13, TTL, GRIN2A, TRPC5, RBBP4, MTERF4, FES, NAP1L1, KITLG, NLRP6, RRN3, GGA1, VIPAS39, MAPK8, TAFA3, FZD2, IL6ST, GAS2L2, SMPD1, SLC30A8, PDLIM2, TOM1, OSR1, DNAH14, NDUFAF2, PIAS1, NOS1, IAPP, PTPN11, ETV6, GNA13, EEPD1, FHOD3, NDN, PUM1, FZD7, MINAR2, WNT2, SENP7, PCDHGA6, SLC29A4, NCK1, GM2A, JMJD6, DOCK8, PLXNA4, NELFE, HECW1, MAP3K7, MT-CO1, VGF, MYH10, SND1, GLRA3, HOXD8, GLRX2, MARF1, SCNN1D, MYRIP, GPRASP3, RRAS, GFAP, SGSM3, S100A12, SAFB2, NDRG2, MAEL, MASTL, FYB1, SHH, FERMT2, RPGRIP1L, MMS22L, MYH3, NPTN, NCF2, WDR11, HLA-DRB1, IFT52, HOXC12, TENT5D, GLRB, HYCC1, GRP, SPTBN4, LY6G5B, GPRC5A

Column: peerj-13-20467-s006.xlsx-c5_go_v2023_2_Hs_symbols-Unnamed_480
Genes (370): UBQLN4, LBX1, SLC39A6, PGAP3, HYCC2, TXK, IFT20, RAB6A, TMEM47, PIK3R2, NRCAM, MAP3K11, ETF1, RGS4, EPN2, RSPH1, DYRK3, LGALS9, FOLR1, SCNN1G, IHO1, IFNA13, OSBPL5, JPH3, PSMG2, HTR2B, TP53, MAG, TLR6, FFAR1, POU4F1, IGF1, LYZL6, TFRC, FBXW7, LZTR1, SPINK1, IL1RAP, ETFBKMT, LEP, RDX, EVI5, PGM2, TSSK3, GNPTAB, TWNK, KLK1, PSEN1, EPB41L3, IDE, KRTAP9-9, IFT57, MYPN, FSTL3, MPDZ, ZFHX3, TOMM7, NDP, HM13, PLD6, HEG1, CYP4A11, NAGLU, GLRB, GNA15, SQSTM1, GGA3, ZDHHC15, UBAP2L, NADK, MIEN1, SASH3, PRTFDC1, IRX1, PLSCR2, EFCAB7, THTPA, NDUFAF6, HACD1, P2RX1, RPA3, DPEP1, STAT1, ZCCHC14, RRP8, DNAH14, IL21, RNF41, MT-ND1, SRSF10, GFRA1, PTPN14, GRIN2B, KAT2B, PKIA, TTLL12, ZFYVE28, S100A11, KRT4, SST, ZC3H12A, TRPC1, LIN7C, OR2T11, HOGA1, NEUROG3, TYRO3, PRKACA, SPDEF, KIAA0753, PIWIL2, TMSB4X, WDR3, SNIP1, DNAH17, SOX12, MBLAC1, STOML2, MYO16, TAFA4, FKBP4, NCAN, GREM1, FES, TFAP2D, MCPH1, SORL1, NARF, NTRK1, OR6B3, SUPT20H, NRXN2, RXFP3, TWF2, PDCD1, SEMA4B, MAS1, MMP11, IRF9, TSPAN5, KCNH5, SLC22A1, SH3BP1, ITGA6, H3C10, NCF4, TIMM29, MRPL47, VMP1, WDR24, IL7, FOXL2, PIH1D1, FCER1G, ID2, STX3, FZD8, VLDLR, PRKAB2, FYB2, RAB5A, SYT4, TLR10, NCK2, MSH4, TUSC2, ERBB2, SLITRK6, SLC11A1, MGAM, SLC12A8, TSC2, PLXNB1, TET1, IFNG, IFNA14, MIDN, GABRA4, TREM2, LONP2, MAPKAPK2, RNF103, PNLDC1, GMFB, SASH1, FASN, SMARCA4, S100A14, MAP4K2, NOD2, HMGB1, SLC39A13, HYAL3, PRC1, GSTM2, TRPV2, NR0B2, L3MBTL3, ERLIN1, IL23R, MORC1, PRAMEF9, PLSCR3, VPS18, SPC25, OR2T27, PPP1CA, GSPT2, ZDHHC12, SH3GL1, KLK3, PTPN11, HEXA, MSL3B, KLB, INSL3, L3MBTL1, SYT7, NLRX1, EMILIN1, FAM91A1, UNC13B, SERPINB2, FFAR2, KCNK16, PAK1, METTL21C, SCN2A, WASHC5, SPAG6, HGF, SLK, NECAB3, PLD2, PGAM1, NOX4, PTPN18, DDX55, HOXA1, TWF1, ISLR2, KLF4, MTOR, DYNLT5, RAB11A, TBCK, SMARCC2, PACSIN1, KASH5, SLC25A5, RNF14, GAS6, EPHB1, PLCD4, EPM2AIP1, ELMOD2, U2AF1, TM7SF3, HOXD9, LANCL2, PUM2, SRC, PUM1, NMRK1, HOXC13, MYT1, SERPINB3, RNASEH1, TREX1, WSB1, SELENOS, MYH4, RNF227, GSX2, MOV10L1, RFPL1, PTPRR, ETHE1, WNT3A, OTP, PIAS2, VIP, NDRG4, IAPP, MCM4, OR9I1, GARNL3, LMLN, KCNJ6, WNT5A, TNFAIP1, MRPL30, OPHN1, GPLD1, ELOVL5, LDLRAP1, ZFP36L2, WDR77, GTF2B, INTS1, PKD2L1, SERPINA12, NFKBIZ, GPRC5B, FZD4, MAGOH, IL1B, PKIB, EHD2, MYCBP2, EZH2, GNA11, RNF20, SOD1, F10, PDLIM3, KIAA0319, MERTK, WFDC10B, RSAD2, GDF7, SLC2A1, PCDHGA7, RBM4B, EIF3F, GLRX3, EVX1, MOB1A, SALL1, SERPINC1, FERD3L, SNAPIN, NOS2, GRN, VRK2, CIMAP1B, OPN1MW, PKP3, LY6G5C, SENP8, SDHD, MT-CO2, NPTX1, NOS3, KDM3A, SESN2, STXBP3, PARD6A, PFKFB2, GH1, TKT, YWHAZ, RECQL, LILRA2, GIPC1, SLC44A3, NSD2, IL1A, TPM1, NKX2-6, SLIT1, SHOX2, MAD2L2, DR1, TMEM184A, RHBDD3, FAM53C, TLL1, TNF, KPNA3

Column: peerj-13-20467-s006.xlsx-c5_go_v2023_2_Hs_symbols-Unnamed_481
Genes (365): SRRT, L3MBTL3, PRICKLE1, PTPRD, TMSB4X, IGFBP5, LATS1, RFPL2, NAGPA, ZDHHC5, SH3GLB1, GNPTG, SFRP1, NGF, ID3, RNF144A, NCOA4, HEXB, GNAQ, VPS35, GGNBP2, MOB1B, MYH6, E2F4, LILRA4, GABRA5, LOX, TIMM44, SLC22A11, WNT3A, IDH1, GHITM, PGAM2, SEMA4C, SHPK, SPHK2, UCN, SBNO2, VPS13C, SLC35D3, IL27RA, SYT5, PLXNB2, NR2F2, NCKAP1L, OR2T12, SMG1, PRDM6, EMILIN1, ZFPM1, DPF1, MRPL32, PKN1, SPDL1, KPNA4, SMARCD1, OR9K2, IK, ERBB3, EZR, SUPT3H, EIF3G, FFAR2, NQO1, TLR2, SELENOS, RAB11FIP3, KRT40, SEC24A, IRX2, KAT2A, TRIB1, NSG1, NOX4, HOXC4, ZMIZ1, INTU, HELLS, MYLIP, JPH4, PKM, MTX1, FATE1, LY6G6C, M6PR, LHCGR, GM2A, PGM3, MGST1, NMRK2, NOS3, ROBO1, ZDHHC2, ETNPPL, ELOVL6, FEV, IFNA16, FAM91A1, SAC3D1, FCGR2B, PLCB2, TM9SF4, RSPH4A, TP53, RNASEH2A, SRD5A1, IL33R, WWP1, LEF1, RBM8A, HIF1A, HOXA11, DPP4, FOLR2, SPAG8, GRIP1, SPAAR, PCDHGA8, REEP1, TGM2, TXK, EPHB2, TRPC3, GATA2, PPP1CC, STON1, PUS1, ITGA1, HACD2, ITGAV, TIGAR, STXBP4, HMGB2, KLK10, OAS1, GRP, NTRK2, FZD9, TYROBP, POU4F2, NAT10, OSBPL6, UBE2B, TREX1, GAS6, H3C11, WEE2, LMO7, SUN1, PRKACA, TSSK6, KIAA1755, SLC12A9, IL23A, MAP4, NRP1, RAB8A, SERTAD1, FGA, FZD5, PVALB, SMAD3, NDST1, NFATC2, PFKFB3, TET2, STAU1, EFHB, NOS1, TMEM107, LCP1, PDLIM4, TSKU, NKX2-8, TPPP, LDB1, IRX3, MMP12, HMGCLL1, EHD3, GLRX5, LLGL1, TNF, MAK, GIT1, MAP1A, EXOC4, PPARA, NDUFB1, SEMA3A, IGF1R, FFAR3, SOD2, PTEN, S100A7, PTPN2, GDI1, SERPINB3, ZCCHC2, PIK3R3, SLIT2, HSBP1, GMFG, SLC44A4, SALL4, USP16, PACSIN2, NOX5, GPS1, P2RX7, TOM1L1, MDK, LGALS3, TXN2, SIX1, CYP4A22, PRKACB, GSTO1, GPNMB, SERPINE1, PARD6B, HTR2C, TAFA5, MRAS, PALB2, MZT1, MAST2, TMEM65, EPO, WDR36, ZGPAT, MAP4K4, PLRG1, MRPL49, KIAA1614, STX4, WDFY3, MAGOHB, RHOA, EPB41L4A, PSAP, MPL, GTF2I, RNF11, SPP1, IFT122, RUNX1, TRIM67, EMILIN2, GTSE1, LZTFL1, INSR, SAV1, SLC2A10, TFAP4, GRIN2C, EXT1, WDR41, LARP7, NCCRP1, SH3PXD2A, RTKN2, IFNA14, PLD4, IL1B, DNAH2, PMVK, STAT3, RECQL4, HRURF, MORC2, MCM5, NECTIN2, PSEN2, SOX13, KLK5, MIF, TTC17, U2AF1L4, NAA80, PLCE1, RAB6B, PIAS3, SLC39A14, ZDHHC12, MT-CO3, SLC6A3, RAD51B, ETFA, MT-ND2, DRD2, MAPKAPK3, DNAH17, IL9, ICA1, MBTPS1, MIEF1, EVI5, RGS7, DDX56, IGDCC3, ZNF622, RNF25, FOXO1, OR6C1, IER3, GNA12, KCNJ8, NMI, OFD1, XBP1, EPN3, VMP1, ERLIN2, KDM3B, TWF2, PIK3CA, MSH6, FKRP, FAT2, SGPP1, TNFSF13, OPN1MW2, KLHL25, LAG3, MFF, OVOL1, F11, TWIST1, PGAP4, WNT5A, DYRK2, NEO1, TOR1A, KAT7, SYT8, OR2T29, MTOR, CDC50A, PLEKHF1, SMARCB1, SCN2B, OSR2, RNF8, KCNH6, PTPN23, S100A14, SNRNP70, MYT1L, GGACT, RRS1, VPS18, SNU13, PKIG, FSTL4, TYRO3, UBR1, FYN, USP6NL, PLSCR3, PDCD1LG2, GTPBP1, WFDC11, SLC39A7, KCNK17

Column: peerj-13-20467-s006.xlsx-c5_go_v2023_2_Hs_symbols-Unnamed_482
Genes (363): PGAM4, IFNA17, LGALS9, KPNB1, NGFR, ZDHHC18, FOXO3, SEMA4D, PAFAH1B1, RHOH, RAI2, PRKAR1A, RNASEK, RNF26, EXOC7, PNLDC1, SMARCC1, SOX4, MIB1, PTGER4, GRPR, XCL1, ERMP1, NUCKS1, OVOL2, NAPA, PLCG1, MORF4L1, SCN3A, GABRA6, EFNA5, HSBP1L1, ZMYND8, S100A7, GABRA5, TP53, GMIP, PSMD7, MGAT5B, LY6G6D, LRP6, SMARCD2, IQGAP2, FAXDC2, TOM1L2, TMOD3, OR2T2, NCSTN, SYT9, EBF2, LEP, HMGCR, NOXA1, F12, WDR59, WNT7A, IRX3, GPS2, PKP2, MT-ND3, ZFYVE1, MBD1, SLCO1B1, IGSF11, GNA12, OAS3, ZNF675, PID1, KLK7, RABGEF1, REEP2, GRIN2D, SIX2, TMEM119, PPP1R1B, POLDIP3, U2AF2, IFT122, KCNH2, TRIM11, RFPL3, VPS13A, MDFI, PGM2, ILK, SERPINE2, NUMB, GBF1, LATS2, TIMM50, H4C1, RTEL1, MAP1A, FFAR3, SBDS, F11R, WDR43, TYROBP, HMGCS2, VPS35, MIEF2, LARGE1, PCDHGA9, HERC4, TP53INP1, FBXW7, DNAH3, PLXNB3, OTP, OSBPL7, NR1D1, OR6C2, UCN, PLSCR4, HTT, MRPL33, IL33, SNX12, DPF2, SUN2, PTPRM, NOS2, PTTG1IP, MAPK1, EPB41L4B, TXNRD2, TPR, GH1, CYP4B1, ULK1, RPS6KA4, TRIO, IL10, IDI1, PARD6G, IFT140, SLC39A8, HOXC5, KRT5, FLII, EMILIN2, TNFAIP3, EPS15, WFDC12, SI, PDLIM5, ITGAX, IKBKB, GNA13, TP63, E2F6, RAB8A, MT-CYB, SHH, OR1A2, RSPH6A, PLEKHN1, WNT4, STAT5A, MEFV, MUS81, IGF2, SPTBN4, PARG, GNA11, GID4, DNAH2, MMP13, ZMIZ1, RPS6KB1, IL2RA, PIK3CG, ST13, STAU2, KLRC4-KLRK1, P3R3URF, NOTCH1, RTL10, KIF11, RC3H1, SULT1A1, TXK, OPN1LW, KIDINS220, RAB21, NDFIP1, NECAB2, VAV1, PRDX2, FGB, JSRP1, PPP1R9A, NDUFB10, SQSTM1, DRD3, FH, SLC22A6, S100A8, SCARB1, IL36R, SAV1, SEMA4C, SSH1, SOX9, TSPAN2, KCNH7, FOLR3, M1AP, GIP, GRK5, IRX6, SFN, WDR3, SPANXA1, FURIN, GNB5, GJA1, EPM2A, PKMYT1, SLC4A4, NOL9, SOX2, TMED10, NRP2, PHB1, NEUROD1, THY1, STON2, RECQL5, PSMF1, MSH2, GDNF, MBTPS2, MOB2, PRKAG1, UBE2C, SPDYA, DDX59, SLIT3, MIF, SH3GLB2, HAS1, LPP, TET3, PTPN3, RHOQ, KAT2B, SELENOT, FZD7, SAPCD2, ZNFX1, MSTN, KCNK18, H3-3A, HSD17B12, SNRK, ETFB, RAB17, GPRC5B, MCM6, PNP, LIF, MPP2, EPRS1, SH3PXD2B, TWF1, FFAR4, SLC2A13, EHD4, SERPINA12, NAA50, WWP2, SLC13A1, MAP1B, IFNA16, EMP2, PIP4K2A, NFATC3, UBR2, TNFSF4, PUS3, TRIM32, LDLR, OR9Q1, PIAS4, CRIPTO, ITGA10, HOXA3, EVI5L, VPS13D, SMARCA4, PRKAA1, HAMP, MAGEL2, PFKFB4, ERBB4, LILRB1, EIF3H, ELOVL7, FBXO7, ZP3, MZF1, RNF144B, NEK7, HIF1AN, NKX3-1, IRX1, TRPC4, GUSB, GATA3, H3C12, KCNJ9, NOD1, KDM6A, IFITM2, FZD5, NBN, LAG3, SYT6, N4BP1, IHH, RNF111, LLGL2, MTX2, TTC5, LDB3, NCR1, SPI1, WNT3A, MRPL51, TYRO3, USP50, MALSU1, SUPT7L, TFDP1, PLPP4, TKT, NSMF, PPP1CC, SGPP2, MYH7, HGD, TMEM45B, NPTN, RUNX2, FDX1, THADA, SLC44A5, EXD2, SLC39A4, STX5, OR2T3, TLR3, GOLGA2, EYA1, SERPINB4, LBH, KLK11, FCRL3, NCK1, IL23R, TNFSF12, DRD1

Column: peerj-13-20467-s006.xlsx-c5_go_v2023_2_Hs_symbols-Unnamed_483
Genes (362): EIF2AK4, IL10, FBXW8, SERPINB9, KAT5, FECH, GOLGA7, HAP1, HOXC6, TSC2, NFATC4, MTNR1A, NR1H4, WDR81, VSNL1, MIF, IRX2, WFDC13, NUMBL, MBD2, NTF3, RNF145, KCNH8, RPS6KA5, UBL5, PRKAG2, NIBAN2, MEP1B, SRC, IDI2, NKX3-2, OR2A4, PARK7, SLC13A2, EPS8, PTPRO, ZFYVE16, TYMS, IFT54, GID8, H4C11, TXN2, ZNF365, ETFBKMT, CYP4F11, UCHL5, ULK1, GJC2, GABRB1, EYA3, NOXO1, ERC1, RAB21, KIF13B, LRP8, GABPA, EPB41L5, PIN1, PUS7, SMAD7, PAK1, ZP4, VAV3, NPAS4, IFT172, SMARCD3, WNT5A, VPS16, MCM7, SPP1, LCK, UBASH3A, PGD, MTG1, UBR3, NUPR1, H3-3B, NDUFB11, PIK3CD, PDLIM7, GRIN3A, GBP2, IFT140, EFNB2, WTAP, TOPBP1, KDM6B, ITGB1, PLXNC1, SIPA1, TP53INP2, OASL, DNAH5, DNAH3, GJA1, GZMA, NF1, SIX3, IKBKG, OVOL3, GSDMD, IL1A, MOB3A, PXK, KIF12, LPXN, SULT1B1, ENDOD1, TNKS, EZH2, SPG7, HSD17B4, PNPLA3, MAPK12, SERPINF1, TMEM135, PAM, FDFT1, WDR46, KCNK2, SLC46A1, THY1, PIK3R3, RSPH9, OPN1MW, RALA, PPP2R1A, SLC2A3, MAP1S, PAXIP1, IFNA2, PLA2G1B, MVB12A, KLK12, NCR3, SWI5, HIPK1, MT-ND4, NDUFC2, PLSCR1, RNASEL, PRKAR2A, NOS3, ITGB3, NEK10, CRIPTO3, DDX6, MLEC, NEDD9, EDN1, VPS13B, SHTN1, TNFRSF11A, TRIM41, GDPD2, OR9Q2, XIAP, NAE1, PLSCR5, IFNA17, MAEL, SSTR1, SENP3, STAT5B, ZFP36, SERPINB5, NFE2L2, FIGLA, TACR1, ERN1, EPS15L1, LEPR, MRPL34, RUVBL1, ECPAS, FBXW7, SH3BP5, KCNIP3, FMC1, SEMA4F, SLC39A6, PINK1, SCRIB, PPIE, MYH8, IL2, FOXP1, SPINK1, TP53I3, INIP, STEEP1, TYROBP, TMEM38B, TFDP2, RGS21, TPX2, SCAPER, MAPK15, RAB27B, ISL1, SEPTIN1, PLCG1, GNA12, KLKB1, MAP3K7, SDE2, NAPB, TNS1, NDFIP2, EXOG, FUZ, ENPP2, KRT6A, LCOR, SLITRK1, RAB9A, GREM1, SYT7, FOS, TMEM132A, EPO, KCNK1, HNRNPD, HMOX1, RRM1, F2, NOD2, SP3, GRN, SORL1, TRPC4AP, ITGA11, NCK2, DRG1, OSBPL8, SLCO1B3, IFITM3, PIP4K2B, IL31RA, RELN, MCIDAS, NTRK2, IFT20, LAPTM4B, RNF31, VASP, NACC1, EIF3I, SPI1, ZNF683, PSTPIP1, PTPRA, IL27RA, MYZAP, OR6C3, FAAP24, S1PR1, MORF4L2, SUN3, ENG, PGM3, RC3H2, MMP14, S100A8, VAV2, RUNX3, PTPN13, H3C13, PRICKLE1, SPANXA2, TRIM21, HSF1, OR2T27, PSMF1, KCNF1, TLR4, STAP1, PRKAA2, SIAE, STX6, NPR1, STX11, SPX, GRAMD4, HUS1, GNA13, RNF114, MAGI2, GH2, MAP1B, HOXA5, LBR, SPG11, TNK2, DRD2, MDK, LILRB2, SMARCC2, SCGB2A1, HERPUD1, PCDHGB1, LDLRAP1, PPP1R9B, GPER1, GNAQ, TIMM8A, S100A9, KLRK1, FFAR4, IRX4, THRAP3, PNN, LY6H, PFKL, SCN3B, SLC39A9, MRPL52, OTX1, SHPK, RFC1, ZNRF1, FGF1, GNA14, MMP12, MICALL2, MT3, LMOD1, WTIP, XBP1, FERMT1, IMPACT, SLC22A8, LGR4, NABP1, GAB2, TYK2, LILRA5, GBF1, IMPG1, TMEM59, TIAM1, PLIN5, FGA, RAC1, DPP8, HIBADH, HAS2, TWF2, TSPO, OR2T33, LEF1, SCN5A, RIF1, KRAS, ULK2, YES1, RFPL4A, NUCLEOLIN, RIPK1, PLCG2, SOSTDC1, IL15

Column: peerj-13-20467-s006.xlsx-c5_go_v2023_2_Hs_symbols-Unnamed_484
Genes (356): FOXQ1, SPIN1, VPS33A, NEU1, GRIN3B, KRT18, TNFSF10, TAT, MTOR, MCM2, TPCN1, INO80, PGK1, SLITRK2, FABP1, PTPRE, SIK1, RAP1GAP, TRPC5, ENO1, EQTN, LCP2, MAJIN, NCSTN, NCKAP1L, MME, SPI1, TFF1, DRD4, SCX, ENTPD1, IL2RA, PBX1, TRIM27, DNAH5, L2HGDH, FGA, SYT8, CDC50A, HIPK2, RFPL4AL1, STAT6, SPRR3, WFDC2, MOS, IFNA21, SIX4, SLCO2B1, DDX60, NTSR1, MT-ND4L, SREBF1, RIPK2, GABPB1, ULK1, EPB42, KDM1A, PTCH1, TIMM8B, INCA1, USH1G, GHR, H3C14, LAPTM5, LMNA, EGF, NFKB1, GBP5, IRX5, RTP1, PPP3CB, RUFY1, GNAI2, HCN1, GLI1, SPRED1, TYMS, SMCR8, SLC39A7, EYA2, FGF10, DRAM1, TNFRSF11B, OR6C4, DSCC1, SMCHD1, VCP, IFT54, RNF34, PLAAT4, LRRK2, IMPG2, STAP2, LMOD2, GREM1, PIK3R5, PLCG2, GNAS, ERN2, PUS7L, RARA, MRPL35, GRM5, FCHSD2, H4C12, EPS8, NFIB, ERBIN, MMP14, CYP4F12, PLXND1, USP39, PTPRS, MEA1, RRP8, RNF115, WNT7A, PLTP, STX12, S1PR1, GJA10, NRG1, PRKCZ, MAPK14, RAB29, NPC1, EIF4G2, PIPOX, WRAP73, GNA15, HOXA2, NACC2, SMARCE1, FMN1, SLC4A1, HYAL2, SPPL2A, TNF, LEP, IFT88, WDR55, SH3BP5L, SERPINF1, FGB, IL33, IFNA2, NAA10, GZMB, RAB11A, SERINC3, VAV3, SRPK2, TMEM9, XPO1, ZNF804A, TPBG, PPP1R8, RAB3A, SLC23A1, KRT6B, ULK2, SART1, SERPINB6, NDUFA13, RER1, VCAM1, PHLDA1, ZNRF4, NUS1, FXN, LDB1, PPP3CA, DNAH6, MAPKAPK2, SIPA1L1, USO1, SASH1, PLK2, WIPI1, KCNK3, KCNA1, TP53, WLS, TTC8, LGALS9, HAS3, SLC2A4, XDH, IFNGR2, TFDP3, KIF1A, IFT172, PNPO, NIBAN2, SCUBE1, OLFM2, RFC2, NEDD1, SMARCD1, UBE2N, FIGNL1, LCK, EYS, PRDM1, SCNN1B, MTMR2, ORC1, SULT1E1, RNASET2, SEPTIN2, TIAM2, KCNK10, PTPN9, PDZD7, SWSAP1, KLRB1, MIEF1, IFT20, ZBED1, SPHK2, FICD, LIMS1, LY6K, OTX2, RNF146, OR2T34, PIP5K1A, RUVBL2, NOTCH1, UNC13A, PIP4K2C, KIF13A, NWD1, ITGB1BP1, SEMA4G, FES, PIK3CG, MOB3B, SCGB2A2, NAAA, HOXC8, PAK2, IRX3, ENPP6, GOLGA7B, GCNT1, LILRB4, STK39, SPEG, IL12A, MRPL54, HABP4, MT-ND5, MMP15, F2R, MTG2, KLK13, HOXA7, PGM5, RACK1, TPST1, STXBP1, TRIM44, GABRB2, HSPB1, TIRAP, SUN5, FOSB, HEY1, HSF4, SOX4, MBD3, KMT2A, PFKM, PAFAH1B1, TRAF6, TYROBP, RNASEL, UBXN1, ZFYVE19, IL15RA, ITGA2, YTHDF2, WWC1, TNKS2, PCDHGB2, IL1B, ITPR1, EEA1, NFE2L3, CNOT12, NCKAP1, IL20RB, ETFDH, PCGF1, PARP1, LILRA2, NOS2, METRNL, EIF3J, GABPA, PLCH1, ISL2, NEFL, NABP2, SSTR2, SERPINF2, HMOX2, SCN4A, SLC3A2, MAP1LC3A, GSK3B, PSPH, NKX6-1, PRMT1, SIRT1, NKX2-1, PNPT1, OPN1MW2, VPS13C, OSBPL9, UQCC2, PRKAG3, SPANXB1, EDN2, SEH1L, SIRPA, FERMT2, GDPD5, F2, IKZF3, TMBIM6, NTF4, GIPC1, MCM8, S100A9, NDUFB2, KCNJ10, EREG, FER, UBE2K, GPIHBP1, MAP2, PRKAR2B, OTUD4, TLR5, HIBCH, OCEL1, RCC1L, OR2T29, NPR2, SLC13A3, NDFIP1, NELFE, LRP1, KCNIP1

Column: peerj-13-20467-s006.xlsx-c5_go_v2023_2_Hs_symbols-Unnamed_485
Genes (355): RFPL4B, EPB41L4B, GPLD1, PMAIP1, SLITRK3, PCDHGB3, DNAH7, MBD4, SRPX, TRIM31, NUBP1, FERMT1, OR6C6, RFC3, MPHOSPH8, STAT3, USH1C, ERO1A, SMURF1, VASP, HSPA1A, NAGPA, UCN, SPATA16, MFHAS1, ZFP91, GNAI1, MED1, IL2RG, KIF20B, SCN4B, IL10, PPP3R1, RNF151, IL21, NCOA1, OLFM3, FA2H, PTPRZ1, NRP1, WFDC3, SIRT1, KDM2A, SELENOM, GSTP1, EIF3K, EDN3, NFIC, PALLD, PLCE1, NOTCH2, NEDD4, NCKAP1L, RUFY2, SESN3, VEGFA, PKN1, MMP2, NDFIP2, TNS2, LARP1, EVA1A, SLC40A1, IL17A, HIF1A, PARP10, PRKCB, TRPC6, FGF1, DROSHA, SPICE1, LBR, PHF24, SERPINB3, ITGB3, L1CAM, TP53, KMT2B, ZAP70, F3, TCIRG1, OXTR, PIK3R6, PLCH2, GNB5, HK2, PTGDS, RANGAP1, EZR, HACE1, S1PR2, SLC23A2, MRPL55, KCNA5, LY6L, EHD1, ISL1, HOXB1, TG, IRX5, RNF121, FADS1, TRIM56, MAP4, FFAR1, PPT1, KLK14, GCGR, ZFYVE26, FXR1, OTULIN, OTC, OSR1, IGF1, STING1, SSTR3, LMOD3, MCM9, EPS8L1, WDR74, YWHAB, TYR, UBQLN1, IL36RN, IFT20, TNF, SPCS1, OVOL1, SPINK5, EED, RFTN1, PCK1, FOSL1, TIMM9, MT-ND5, LMNB1, LIN28A, KCNK4, ERCC1, INCA1, PTGS2, SLC39A8, IFNA4, SERPING1, SKI, THRB, RNF207, H4C13, NEURL1, EPHA1, SEPTIN4, LDB2, MTIF2, PGK2, SPOUT1, MYBL1, INSRR, GNAT1, URI1, HBEGF, NFKBIA, FITM1, CYP4F2, PAK3, TOM1L1, SYT9, PRMT5, RASGRP1, PRKG1, NENF, SLC13A4, SLC2A5, PKD2, TLR6, STMN2, PTBP1, SCIMP, NLK, PCGF2, SLC16A10, GML, HPCA, KCNIP2, DNAH6, SARM1, NKD2, LHX1, SMARCD2, SASH3, SULT2A1, SCARB1, NEK11, GJC2, LDLRAD4, IGF2R, HACL2, IFNA21, NDFIP1, FGB, ERC1, IBTK, UVRAG, PFKP, XRCC3, SLC4A10, RARG, GJA3, MAPRE1, PPP3CB, DSN1, WNK4, GAK, NADK, SEH1L, SIPA1L2, NFKBIZ, RSBN1, SMG9, ITPR3, MOB3C, MAK, YTHDF1, SPPL2B, GRM1, F2R, TRIM27, NANOG, PHF10, KIF13B, HOXC9, MRPL36, NDUFB3, PLK3, VPS33B, MAP2K1, OPN1MW3, MCM3, SCG2, SURF4, GOLT1A, TWIST1, NKX6-2, SERPINB7, OCLN, SENP5, SDC4, ZP3, FADD, LDB1, TP73, HPD, SRF, GRIN1, NACC2, GNAQ, VPS9D1, SLFN12, PLEK, PRUNE1, TRIM28, USP4, PRDM14, OR2T3, LIME1, INCENP, GFAP, HAUS1, RELA, NRBP1, ENPP7, MIEF2, KCNK12, POLR2A, INS, LIFR, SPRED2, RNF38, IL12B, HEY2, H3C15, GLA, LY6D, HAP1, SEMA5A, RTP2, TTL, MAPK15, SLC14A2, FEZ1, HCN2, PID1, DRAM2, KRT6C, SYCP1, TNFSF11, USP50, GSK3A, MMP25, RAB3IP, NAA11, IFT52, XPO4, VNN1, PIR, STX16, PPARA, VDAC1, YAP1, TPST2, PYM1, SRC, RNGTT, ITGA6, TRAF4, ITGA2B, WWOX, GABPB2, SCX, OR10J5, NTNG1, KLRC1, MMP16, FMOD, SQSTM1, VPS13D, CDC50B, GABRB3, KCNQ1, PMM1, GAL, TNFRSF1B, NPFFR1, FGF11, ELAVL4, NEU2, TMEM9B, LILRA4, RAB5A, HTD2, MTOR, SMC1A, DDX60L, SURF1, TMC8, TPCN2, OR2T35, GCNT2, PTPRG, LRRC7, ERG, RIPK3, UBXN10, EP300, RAB14, FRS2

Column: peerj-13-20467-s006.xlsx-c5_go_v2023_2_Hs_symbols-Unnamed_486
Genes (353): MAP2K2, GLYCTK, WAS, VIL1, MMRN1, PTPRO, GNAT1, PILRB, SSTR4, PNLDC1, MTREX, ZFYVE28, NEDD4L, MAP4K4, TRIM71, SERPINH1, SYBU, FGF12, OGT, SBNO2, OR2T4, NKIRAS1, SERPINB8, FRZB, PRKACA, UFD1, UTS2, RNMT, WDR75, RER1, KLRC2, LILRA1, WFDC5, F7, PKN2, GOLT1B, SPATA19, RAC3, NOG, TLR7, SASH1, LMNB2, PCDHGB4, PSRC1, LARP1B, RPS6KB1, MUL1, FAIM, OPN1SW, GRM2, NALCN, TOM1, FFAR2, MRGBP, SELENON, IL13, TRPC7, LDHB, NDP, SERPINF2, GAL, IFNA5, SAXO1, MRE11, NUCKS1, SREBF1, DNAH7, HAMP, MAPK15, RTP3, NRBP2, GRIN2A, TMEM102, NEK2, LSR, TSC22D1, GCSAM, GNRH1, TUBB2B, P2RX7, SRF, WWTR1, EPHA3, EXOC1, SLAMF8, SLC16A2, TOP2B, GFI1B, CNOT12, PARP2, TNN, PLCL1, NEB, SPN, UNC93B1, YWHAG, FYN, RSF1, RFWD3, GALR2, KCNK13, EPS8L2, PHOX2B, RAP1GAP, VSIG4, ITGA2, TPI1, USP8, TMCO1, STING1, SYNE1, LYN, PGM1, NEDD9, ERCC6, DTX3L, TADA1, NCOR2, ZCWPW1, SPRED3, SPCS2, GNAI2, GSK3B, TREM2, NF1, SLC4A11, SEPTIN1, EPB41L5, ST8SIA2, PCK2, TNFSF10, SMARCD3, NSMF, KCNK5, SFR1, HK1, SEC24B, IL33, NFKBIL1, INCENP, EMB, H4C14, GAS6, SRC, IL21R, TNF, ARK2C, MDM2, NPFFR2, HTRA2, LEF1, SCG2, PLA2G4A, LILRA5, IL15RA, DRAXIN, SACK1H, TLE1, FGF10, ITGA3, NR4A3, SLC38A1, IFT25, FAHD1, VCAM1, USP47, VASH1, VPS4A, NANOGNB, STRN, DECR1, PKLR, PGK1, GNAT2, KDM2B, RIPOR2, IGF2, MMP17, ZEB1, PRKCQ, SPIRE1, RNF122, SPPL2C, KCNIP3, NFIL3, F2RL1, IL1A, EHD2, GLB1, TRIM29, SIPA1L3, PRDM9, PTBP2, ZMIZ1, TGFA, GPR55, SCN5A, PMP2, RAB5A, USP49, ERP27, RUNX2, POLR2D, RGS2, PPP3CC, IL37, PTPRJ, KCNB1, TP53, OR6C65, NKX6-3, LIMK1, FGD1, LHX2, OSMR, IFT57, SLITRK4, FOXA1, NAE1, WNT7A, RNF39, RAB10, KIF14, NADK2, HSPA8, LITAF, PRMT3, PLK1, VASP, QKI, RHBDF2, JAG1, MRPL37, IDH1, SCNN1A, SMC2, MEI4, TRAF6, LAG3, HEYL, ITGA8, NTNG2, STX19, HOXD1, SEPTIN5, ERC2, UBXN11, NDUFB4, SEMA5B, NEU3, GCKR, ZBTB1, FN1, PIGA, LY6S, ISL1, RAB17, EPG5, FERMT2, GMNN, SLC3A2, FITM2, SNCA, TPR, PNLIP, PCGF3, ZFYVE26, TAFAZZIN, PLG, OTULIN, GABRD, SMOC1, IFNA4, FIZ1, UCN, OXER1, KMT2C, HAUS2, MAPRE2, MT-ND6, SLC39A9, PTH1R, HLA-DRA, NQO1, PIEZO2, TERT, MRPL57, IL23A, SIRT6, MCMBP, MAPK3, CYP4F22, MGLL, GJA4, DNAH8, TRIM36, SLC39A1, PPARGC1A, EEF1E1, VDAC2, SLC24A1, JAK2, PAK6, SRI, SYTL4, SLFN13, DTL, OR2T33, MCM4, NCLN, HAPLN1, HCN3, INTS3, EDNRA, NAA15, PROX1, TRIM6, ERN1, INSR, MYCBP, KIF26A, XPO7, IMPA1, PMM2, SLC41A1, MMP8, EIF3L, KLK15, KRT7, LMTK2, PAX2, SLC13A5, FFAR1, HPN, P2RY12, PTGES, SENP6, STK36, PPY, HOXB13, HEXA, MIF, SCN2A, PABIR1, FAM110A, NKG7, INHA, KCTD17, RFC4, H3C2, IL12A, RBBP6, HRAS
